Paper: PMC12402506
Gene lists read by software from the paper's tables and supplementary files (Rummagene). Names were converted to human gene symbols, whatever the organism studied; row order is not kept.

Column: 41467_2025_Article_63150.nxml-Table_3-Unnamed_0
Genes (8): EPO, IL11, IL2, IL3, IL6, IL7, KITLG, TPO
